Gene lists read by software from the paper's tables and supplementary files (Rummagene). Names were converted to human gene symbols, whatever the organism studied; row order is not kept.

Genes (1963): A1BG, AAK1, ABCF1, ABHD11, ABHD17A, ABHD5, ABI1, ABTB1, ACAA1, ACAA2, ACADVL, ACAP1, ACOT9, ACP5, ACTB, ACTG1, ACTN1, ACTN4, ACTR2, ACTR3, ADA, ADA2, ADAM15, ADAM17, ADAM8, ADAP1, ADD1, ADGRE1, ADGRE2, ADGRE5, ADI1, ADK, ADM, AFF4, AFTPH, AGFG1, AGO4, AGTPBP1, AGTRAP, AHNAK, AHR, AIDA, AIF1, AIG1, AIMP1, AIP, AKIRIN2, AKNA, AKR1A1, AKR1B1, ALDH1A1, ALDH2, ALDOA, ALOX5, ALOX5AP, ANAPC16, ANKRD10, ANKRD11, ANKRD13D, ANKRD28, ANKRD44, ANP32A, ANP32B, ANPEP, ANXA1, ANXA11, ANXA2, ANXA5, ANXA6, ANXA7, AOAH, AP1S2, AP2B1, AP2S1, APAF1, APEX1, APH1B, APLP2, APOBEC3A, APOBEC3C, APOBR, APOL3, APOL6, APP, APRT, AQP9, ARAP2, AREG, ARF1, ARF3, ARF5, ARFGAP3, ARGLU1, ARHGAP1, ARHGAP24, ARHGAP25, ARHGAP26, ARHGAP27, ARHGAP4, ARHGAP45, ARHGDIA, ARHGDIB, ARHGEF1, ARHGEF2, ARID1A, ARID1B, ARID3A, ARID5A, ARID5B, ARL4A, ARL4C, ARL6IP4, ARL6IP5, ARLN, ARMH1, ARPC1A, ARPC1B, ARPC2, ARPC3, ARPC5, ARRB1, ARRB2, ARRDC2, ARRDC3, ARRDC4, ASAH1, ASGR1, ASGR2, ASH1L, ASPH, ATF3, ATF4, ATF5, ATF7IP, ATG16L2, ATG3, ATM, ATOX1, ATP11A, ATP13A3, ATP1B1, ATP1B3, ATP2A2, ATP5F1A, ATP5F1D, ATP5F1E, ATP5IF1, ATP5MC1, ATP5MC2, ATP5MC3, ATP5ME, ATP5MG, ATP5MJ, ATP5MK, ATP5PB, ATP6AP1, ATP6V0D1, ATP6V0E1, ATP6V1A, ATP6V1B2, ATP6V1F, ATP6V1G1, ATRX, ATXN1, AUP1, AZI2, B2M, BACH1, BANF1, BASP1, BAZ1A, BAZ2B, BBLN, BBX, BCAS2, BCL2, BCL2A1, BCL6, BCL7B, BHLHE40, BICD2, BID, BIN1, BIRC2, BIRC3, BLOC1S1, BLOC1S6, BLVRB, BMP2K, BNIP3L, BOD1L1, BORCS5, BPTF, BRD2, BRD4, BRI3, BRK1, BSG, BST1, BST2, BTBD7, BTF3, BTG1, BTG2, BZW1, C11orf58, C12orf57, C19orf38, C1D, C1QA, C1QB, C1orf162, C3AR1, C5AR1, C5AR2, C6orf62, C9orf72, C9orf78, CABP4, CACUL1, CALM1, CALM2, CALR, CAMK1, CAMK2D, CAMTA1, CANX, CAP1, CAPG, CAPN2, CAPNS1, CAPZB, CARD16, CARS2, CASP1, CASP4, CASP5, CAST, CATSPER1, CBX3, CBX6, CCAR1, CCDC12, CCDC59, CCDC69, CCDC71L, CCDC88A, CCDC88B, CCDC88C, CCL3, CCL3L1, CCL4, CCM2, CCNDBP1, CCNG2, CCNI, CCNL1, CCNY, CCPG1, CCR1, CCT4, CCT5, CD14, CD163, CD164, CD1D, CD300A, CD300C, CD300E, CD300LB, CD300LF, CD302, CD33, CD36, CD37, CD4, CD44, CD47, CD48, CD52, CD55, CD63, CD68, CD69, CD7, CD74, CD79B, CD81, CD82, CD83, CD84, CD93, CD99, CDA, CDC40, CDC42, CDC42EP4, CDC42SE1, CDC42SE2, CDIP1, CDK13, CDK5RAP3, CDKN1B, CDKN1C, CDKN2D, CDV3, CEACAM3, CEBPA, CEBPD, CEBPZ, CELF1, CEP15, CEP350, CEP85L, CES1, CFD, CFL1, CFP, CH25H, CHCHD10, CHCHD2, CHD1, CHD9, CHML, CHMP1B, CHRAC1, CHST2, CHST7, CHURC1, CIAO2B, CIITA, CIMAP1B, CIRBP, CIRSR, CITED2, CITED4, CKAP4, CKB, CKLF, CKS1B, CKS2, CLEC12A, CLEC2B, CLEC4A, CLEC4D, CLEC4E, CLEC7A, CLIC1, CLIP4, CLK1, CLMN, CLTC, CMIP, CNBP, CNEP1R1, CNIH4, CNOT6L, COIL, COMMD6, COMMD7, COMT, COPS2, COPS5, COPS9, COQ10B, CORO1A, CORO7, COTL1, COX17, COX4I1, COX5A, COX5B, COX6A1, COX6B1, COX6C, COX7A2, COX7B, COX7C, COX8A, COXFA4, CPD, CPM, CPSF2, CPVL, CR1, CREB3L2, CREB5, CREG1, CRELD2, CRIP1, CRISPLD2, CRTAP, CRTC3, CSDE1, CSF1R, CSF2RA, CSF2RB, CSF3R, CSK, CSNK1A1, CST3, CSTA, CSTB, CTDSP1, CTNNB1, CTNNBIP1, CTSA, CTSB, CTSC, CTSD, CTSH, CTSL, CTSS, CTSZ, CUL1, CUL5, CUTA, CUX1, CX3CR1, CXCL16, CXCL2, CXCL8, CXCR4, CXXC5, CYBA, CYBB, CYCS, CYFIP2, CYLD, CYP1B1, CYP27A1, CYP4F22, CYRIB, CYSLTR1, CYTH1, CYTIP, DAPP1, DAZAP2, DCTN3, DDAH2, DDHD1, DDIT3, DDIT4, DDT, DDX17, DDX24, DDX39A, DDX3X, DDX46, DDX5, DDX60L, DECR1, DEDD2, DEK, DENND10, DENND2D, DENND4A, DERA, DGCR2, DGKD, DGKZ, DHRS4L2, DIAPH1, DIPK2A, DMXL2, DNAJB6, DNAJB9, DNAJC3, DNASE2, DNMBP, DNTTIP2, DOCK2, DOCK5, DOCK8, DOK2, DPY30, DPYD, DPYSL2, DRAP1, DRC8, DSC2, DSE, DSTN, DUSP1, DUSP2, DUSP3, DUSP5, DUSP6, DUT, DYNC1H1, DYNC1I2, DYNC1LI1, DYNLL1, DYNLRB1, DYNLT1, DYSF, EAF1, EDEM3, EDF1, EEF1A1, EEF1B2, EEF1D, EEF2, EFHD2, EGR1, EHD4, EID1, EIF1, EIF1AX, EIF1B, EIF2A, EIF2AK2, EIF2S2, EIF3A, EIF3D, EIF3E, EIF3F, EIF3G, EIF3I, EIF3K, EIF3M, EIF4A1, EIF4A2, EIF4A3, EIF4B, EIF4E, EIF4E2, EIF4E3, EIF4EBP2, EIF4G1, EIF4G2, EIF5, EIF5A, EIF6, ELAVL1, ELF1, ELF2, ELOVL5, EMB, EMC10, EMC7, EMILIN2, EMP3, ENG, ENO1, ENTPD1, ENY2, EPN1, EPS8, EPSTI1, EREG, ERH, ERP44, ESRRA, ESYT1, ETF1, ETHE1, EVI2A, EVI2B, EVL, EWSR1, EXOSC1, F13A1, F5, FAAP20, FABP5, FAM110A, FAM111A, FAM120A, FAM13A, FAM32A, FAM50A, FAM89B, FAR1, FAU, FBP1, FBXL5, FBXO33, FBXO9, FBXW7, FCAR, FCER1G, FCGR1A, FCGR2A, FCGR3A, FCGR3B, FCGRT, FCN1, FEM1C, FERMT3, FES, FGL2, FGR, FIS1, FKBP5, FKBP8, FLNA, FLOT1, FMNL2, FNBP1, FNDC3B, FNIP1, FOLR3, FOS, FOSB, FOSL2, FOXO3, FOXP1, FPR1, FRG1, FTH1, FTL, FUOM, FURIN, FXR1, FXYD5, FYB1, FYN, FYRD1, FZD1, G0S2, GABARAPL1, GADD45B, GAK, GAPDH, GAPVD1, GAS7, GASK1B, GBP1, GBP4, GBP5, GCA, GCHFR, GDI2, GGA1, GHITM, GIMAP1, GIMAP2, GIMAP4, GIMAP7, GIMAP8, GINM1, GK, GLA, GLB1, GLG1, GLIPR1, GLIPR2, GLRX, GLT1D1, GLUL, GM2A, GMFG, GNA13, GNAI2, GNAI3, GNAQ, GNAS, GNB1, GNG5, GNL1, GNLY, GNS, GOLGA4, GOLGA7, GOLGB1, GPAT3, GPATCH2L, GPBP1, GPCPD1, GPR137B, GPR155, GPR183, GPRC5C, GPRIN3, GPSM3, GPX4, GRB2, GRHPR, GRINA, GRK2, GRK6, GRN, GRSF1, GSDMD, GSN, GSTO1, GSTP1, GTF2A2, GTF2F1, GTF2I, GTPBP4, GUK1, GYG1, GYPC, H1-10, H2AJ, H2AZ1, H3-3A, H3-3B, H4C3, HADHA, HADHB, HAGH, HAPSTR1, HAVCR2, HAX1, HBEGF, HCAR2, HCK, HCLS1, HCST, HDLBP, HEBP2, HELZ, HERPUD1, HES1, HES4, HEXA, HEXB, HIGD1A, HIGD2A, HINT1, HIPK1, HK1, HK2, HK3, HLA-A, HLA-B, HLA-C, HLA-DMA, HLA-DMB, HLA-DPA1, HLA-DPB1, HLA-DQA1, HLA-DQB1, HLA-DRA, HLA-DRB1, HLA-DRB5, HLA-E, HLX, HM13, HMGA1, HMGB1, HMGB2, HMGN1, HMGN3, HMGXB4, HMOX1, HNMT, HNRNPA1, HNRNPA2B1, HNRNPA3, HNRNPAB, HNRNPD, HNRNPDL, HNRNPH1, HNRNPK, HNRNPL, HNRNPM, HNRNPU, HOMER3, HOOK3, HPCAL1, HPSE, HRH2, HSBP1, HSD17B11, HSD17B4, HSP90AA1, HSP90AB1, HSP90B1, HSPA1A, HSPA5, HSPA8, HSPB1, HSPH1, ICA1L, ICAM1, ICAM2, ICAM3, ID2, IDH2, IDI1, IDS, IER2, IER3, IER5, IFI16, IFI27L2, IFI30, IFI35, IFI44, IFI44L, IFI6, IFIT2, IFIT3, IFITM1, IFITM2, IFITM3, IFNAR2, IFNGR2, IFRD1, IFT57, IGF2R, IGFBP6, IGSF6, IKZF1, IL10RA, IL12RB1, IL13RA1, IL17RA, IL1B, IL1RN, IL27RA, IL4R, IL6R, IL6ST, IMP4, IMPA2, ING2, ING3, INPPL1, INSIG1, INTS6, IQGAP1, IQGAP2, IRAK1, IRF1, IRF2, IRF2BP2, IRF8, IRF9, IRS2, ISCU, ISG15, ISG20, ISOC2, ITGA4, ITGA5, ITGAE, ITGAL, ITGAM, ITGB1, ITGB2, ITM2B, ITPR2, ITPRIP, JAK1, JAML, JARID2, JDP2, JMJD1C, JPT1, JUN, JUNB, JUND, KCNAB2, KCNE3, KCTD12, KCTD20, KDM1B, KDM5A, KDM6B, KDM7A, KGD4, KIAA0319L, KIAA0930, KIF13A, KLF10, KLF13, KLF2, KLF3, KLF4, KLF6, KLF9, KLHL15, KMT2C, KPNB1, KTN1, KYNU, L3MBTL3, LACTB, LAMP1, LAMTOR1, LAMTOR2, LAMTOR4, LAP3, LAPTM5, LASP1, LAT2, LBR, LCP1, LDHA, LDHB, LDLR, LENG8, LEPROTL1, LFNG, LGALS1, LGALS2, LGALS3, LGALS3BP, LGALS9, LILRA5, LILRB1, LILRB2, LILRB3, LILRB4, LIMD2, LIPA, LITAF, LMNB1, LMO2, LMO4, LPGAT1, LPXN, LRP1, LRP10, LRRC25, LRRC59, LRRK2, LSM3, LSM7, LSM8, LSP1, LST1, LTA4H, LTB, LTB4R, LY6E, LY86, LY96, LYL1, LYPD2, LYPLA1, LYZ, M6PR, MACF1, MACROH2A1, MAF1, MAFB, MAFF, MAGED2, MAGOH, MAN1A2, MAN2C1, MANBA, MAP1LC3B, MAP2K6, MAP3K20, MAP3K7CL, MAP3K8, MAPK14, MAPK7, MAPKAPK2, MAPKAPK3, MARCKS, MARCKSL1, MARCO, MAVS, MAZ, MBD2, MBD4, MBNL1, MBOAT7, MBP, MBTPS1, MCEMP1, MCL1, MCRIP2, MCRS1, MDM4, MEA1, MEAF6, MED4, MED6, MEF2A, MEGF9, METRNL, METTL9, MEX3C, MFSD12, MGAT1, MGAT4A, MGLL, MGST1, MGST2, MGST3, MICAL2, MICOS10, MICOS13, MID1IP1, MIDN, MIEN1, MIIP, MKLN1, MKNK2, MKRN1, MLEC, MLLT6, MLX, MLXIP, MNDA, MOAP1, MORC3, MORF4L1, MOSPD2, MPC1, MPEG1, MPP1, MPP7, MPST, MRPL1, MRPL13, MRPL18, MRPL23, MRPL33, MRPL40, MRPL43, MRPL47, MRPL54, MRPS18B, MRPS35, MS4A4A, MS4A6A, MS4A7, MSN, MSR1, MSRA, MSRB1, MSRB2, MT-ATP6, MT-ATP8, MT-CO1, MT-CO2, MT-CO3, MT-CYB, MT-ND1, MT-ND2, MT-ND3, MT-ND4, MT-ND4L, MT-ND5, MT-ND6, MT1X, MT2A, MTDH, MTPN, MTSS1, MX1, MX2, MXD1, MYADM, MYC, MYD88, MYDGF, MYL12A, MYL12B, MYL6, MYO1F, MYO1G, MZT1, N4BP2L2, NAA38, NAAA, NABP1, NACA, NACC2, NADK, NAGK, NAIP, NAMPT, NAP1L1, NAPRT, NBEAL2, NBPF19, NCF1, NCF2, NCKAP1L, NCOA1, NCOA3, NCOA4, NDEL1, NDRG1, NDUFA1, NDUFA10, NDUFA12, NDUFA3, NDUFA5, NDUFA6, NDUFAF3, NDUFB11, NDUFB3, NDUFB5, NDUFB6, NDUFB7, NDUFB8, NDUFC1, NDUFC2, NDUFS2, NDUFS5, NDUFS6, NDUFS8, NECAP2, NEDD8, NEMF, NEU1, NEURL1, NFAM1, NFAT5, NFATC3, NFE2, NFKB1, NFKBIA, NFKBIZ, NIBAN1, NIBAN2, NINJ1, NKG7, NKTR, NLRC5, NLRP12, NLRP3, NOL7, NOP10, NOP53, NOSIP, NOTCH1, NPC2, NPM1, NQO2, NR4A1, NR4A2, NRARP, NRIP1, NRIP3, NSMF, NT5C, NTHL1, NUBP1, NUCB2, NUCLEOLIN, NUDT15, NUDT16, NUP214, NXF1, OAS1, OAS2, OAS3, OAZ1, ODC1, OGA, OGFRL1, OGT, ORAI3, OS9, OSBPL11, OSBPL8, OSCAR, OSER1, OST4, OSTF1, OTUD1, OTULINL, P2RX1, P2RY13, P4HA1, P4HB, PABPC1, PADI4, PAG1, PAIP2, PAK1, PARK7, PARP14, PARP8, PARVG, PAXX, PBRM1, PCBP2, PCGF5, PCM1, PCMT1, PCNX1, PCSK7, PDCD10, PDCD5, PDCD7, PDCL3, PDE4A, PDE7A, PDIA3, PDIA6, PDK4, PDLIM2, PDP1, PDZD11, PECAM1, PEPD, PER1, PET100, PFDN4, PFDN5, PFKFB3, PFN1, PGAM1, PGD, PGK1, PHACTR1, PHACTR2, PHB2, PHF19, PHF21A, PHLDA2, PIAS1, PICALM, PID1, PIK3AP1, PILRA, PIM1, PIM3, PIP4P2, PKM, PKN1, PKN2, PLAAT3, PLAAT4, PLAC8, PLAGL2, PLAUR, PLBD1, PLCB1, PLCB2, PLCG2, PLD3, PLEK, PLEKHB2, PLEKHJ1, PLIN2, PLP2, PLSCR1, PLXDC2, PLXNB2, PLXNC1, PLXND1, PMAIP1, PMVK, PNISR, PNN, PNPLA8, PNRC1, POGZ, POLR2B, POLR2K, POLR2L, POLR3GL, POU2F2, PPA1, PPCDC, PPDPF, PPFIA1, PPIA, PPIB, PPIF, PPIG, PPIP5K2, PPM1G, PPM1N, PPP1CB, PPP1R15A, PPP1R15B, PPP1R18, PPP1R7, PPP2R5C, PPP3CA, PPT1, PRADC1, PRDM1, PRDM2, PRDX1, PRDX2, PRDX6, PRELID1, PREX1, PRKACA, PRKAG2, PRKCB, PRKCD, PRKD3, PRMT2, PRNP, PRP4K, PRPF40A, PRR13, PRRC2C, PRRG4, PSAP, PSMA4, PSMA7, PSMB1, PSMB2, PSMB3, PSMB4, PSMB8, PSMB9, PSME2, PSTPIP1, PSTPIP2, PTAFR, PTCH2, PTEN, PTGER4, PTGES3, PTGS2, PTK2B, PTMA, PTP4A2, PTP4A3, PTPN18, PTPN6, PTPN7, PTPRC, PTPRE, PTTG1IP, PTX3, PXN, PYCARD, QKI, QPCT, QSOX1, RAB10, RAB11FIP1, RAB1A, RAB20, RAB27A, RAB31, RAB32, RAB3D, RAB5C, RAB7A, RAB8A, RAB8B, RABAC1, RABGAP1L, RABGGTB, RAC1, RACK1, RAD23B, RALGAPA2, RALY, RANBP2, RAP1B, RAP2B, RAP2C, RAPGEF1, RARA, RASA2, RASA4, RASAL3, RASGEF1B, RASSF2, RASSF4, RASSF5, RB1CC1, RBM25, RBM39, RBM47, RBM7, RBMS1, RBP7, RBPJ, RBX1, RCBTB2, RCSD1, REL, RESF1, RETN, RFC1, RFK, RFLNB, RGCC, RGL4, RGS1, RGS10, RGS12, RGS18, RGS19, RGS2, RHOA, RHOB, RHOC, RHOF, RHOT1, RICTOR, RIF1, RILPL2, RIN1, RIN3, RIOK3, RIPK2, RIPOR2, RIT1, RNASE2, RNASE6, RNASEH2C, RNASET2, RNF122, RNF125, RNF130, RNF141, RNF144B, RNF149, RNF166, RNF168, RNF19B, RNF213, RNF24, ROCK1, ROMO1, RPA3, RPIA, RPL10, RPL10A, RPL11, RPL12, RPL13, RPL13A, RPL14, RPL15, RPL18, RPL18A, RPL19, RPL21, RPL22, RPL22L1, RPL23, RPL23A, RPL24, RPL26, RPL27, RPL27A, RPL28, RPL29, RPL3, RPL30, RPL31, RPL32, RPL34, RPL35, RPL35A, RPL36, RPL36A, RPL37, RPL37A, RPL38, RPL39, RPL41, RPL5, RPL6, RPL7, RPL7A, RPL7L1, RPL8, RPL9, RPLP0, RPLP1, RPLP2, RPN1, RPN2, RPS10, RPS11, RPS12, RPS13, RPS14, RPS15, RPS15A, RPS16, RPS18, RPS19, RPS2, RPS20, RPS21, RPS23, RPS24, RPS25, RPS26, RPS27, RPS27A, RPS27L, RPS28, RPS29, RPS3, RPS3A, RPS4X, RPS5, RPS6, RPS6KA4, RPS6KB2, RPS7, RPS8, RPS9, RPSA, RRAS, RRBP1, RSAD2, RSL24D1, RSRP1, RTF2, RTN1, RTN3, RTN4, RTRAF, RUNX1, RXRA, RYBP, S100A10, S100A11, S100A12, S100A4, S100A6, S100A8, S100A9, S1PR3, S1PR4, SAMD4B, SAMD8, SAMD9, SAMD9L, SAMHD1, SAMSN1, SAP18, SAP30, SARAF, SAT1, SAT2, SATB1, SBDS, SCAF11, SCAND1, SCARB2, SCIMP, SCML1, SDCBP, SEC11A, SEC14L1, SEC22B, SEC31A, SEC61B, SEC61G, SECISBP2, SELENOH, SELENOK, SELL, SEM1, SEMA4A, SEMA4D, SENP6, SEPHS2, SERBP1, SERF2, SERINC5, SERP1, SERPINA1, SERPINB1, SERPINB6, SERPINB9, SERPING1, SERTAD2, SERTAD3, SET, SETD2, SF3B1, SF3B5, SF3B6, SFMBT2, SFPQ, SGK1, SGK3, SH2B2, SH2D3C, SH3BGRL, SH3BGRL3, SH3BP1, SH3BP2, SH3BP5, SH3KBP1, SHFL, SHISA5, SHTN1, SIGLEC1, SIGLEC10, SIGLEC14, SIRPA, SIRPB1, SIVA1, SKIL, SLA, SLC11A1, SLC16A3, SLC20A1, SLC25A33, SLC25A37, SLC25A5, SLC25A6, SLC2A3, SLC31A2, SLC36A4, SLC38A10, SLC38A2, SLC39A1, SLC39A10, SLC43A2, SLC44A1, SLC66A3, SLC8A1, SLC8B1, SLFN5, SLIRP, SLMAP, SLU7, SMAD2, SMARCD3, SMC1A, SMC4, SMCHD1, SNAP29, SNAPC3, SND1, SNN, SNRPB, SNRPC, SNRPD1, SNRPF, SNU13, SNX17, SNX18, SNX3, SNX30, SNX9, SOAT1, SOCS3, SOD2, SON, SORL1, SOX4, SP100, SP110, SPAG9, SPCS1, SPECC1, SPI1, SPINT2, SPN, SPNS1, SPTSSA, SQOR, SQSTM1, SREK1, SRGAP2B, SRGN, SRP72, SRRM2, SRSF1, SRSF10, SRSF11, SRSF2, SRSF3, SRSF4, SRSF5, SRSF7, SRSF9, SSB, SSH2, SSR1, SSR4, SSU72, ST14, ST3GAL5, ST3GAL6, STAB1, STAG2, STAT2, STING1, STK10, STK17A, STK17B, STK26, STK4, STX11, STX3, STX4, STX7, STXBP2, SUB1, SULF2, SUMO1, SUMO3, SUN2, SUPT4H1, SUPT5H, SVIP, SWAP70, SYAP1, SYK, SYNCRIP, SYNE1, SYNGR2, TACC1, TACC3, TAF10, TAF12, TAF9, TAGAP, TAGLN, TAGLN2, TALDO1, TAMALIN, TAOK1, TAOK3, TAP1, TAPBP, TASL, TATDN3, TAX1BP1, TBC1D1, TBC1D10C, TBC1D14, TBC1D22A, TBCA, TBCB, TBL1X, TBXAS1, TCF25, TCF7, TCF7L2, TCOF1, TENT4B, TENT5A, TES, TET2, TET3, TEX264, TFEC, TFRC, TGFB1, THAP2, THEMIS2, THOC2, THOC5, TIMP1, TIMP2, TIPARP, TKT, TLE3, TLE4, TLE5, TLN1, TLR4, TM9SF2, TMA7, TMBIM1, TMBIM4, TMBIM6, TMCO1, TMED3, TMED5, TMEM107, TMEM123, TMEM126B, TMEM134, TMEM14B, TMEM167A, TMEM170A, TMEM175, TMEM176A, TMEM176B, TMEM179B, TMEM205, TMEM219, TMEM230, TMEM258, TMEM50A, TMEM59, TMEM71, TMEM91, TMPO, TMSB10, TMSB4X, TMTC1, TMX4, TNF, TNFAIP2, TNFAIP3, TNFAIP8, TNFRSF1A, TNFRSF1B, TNFSF10, TNFSF13B, TNIP2, TOM1, TOMM22, TOMM7, TOP1, TOX4, TPCN1, TPM3, TPM4, TPMT, TPP1, TPPP3, TPR, TPT1, TRA2B, TRADD, TRAK1, TRAPPC1, TRAPPC4, TREM1, TRIB1, TRIM22, TRIM25, TRIM38, TRIM44, TRIM56, TRIP11, TRIP12, TRPS1, TSC22D3, TSEN34, TSPO, TSR2, TSTD1, TTYH2, TUBA1A, TUBA1B, TUBA1C, TUBA4A, TUBB, TUBB2A, TUBB4B, TUFM, TWF2, TXN, TXNIP, TXNL1, TYMP, TYROBP, UBA52, UBAC1, UBAC2, UBALD2, UBB, UBC, UBE2A, UBE2D1, UBE2D3, UBE2L3, UBE2L6, UBL5, UBR4, UBXN1, UCHL3, UCP2, UFC1, UFD1, UNC119, UNC93B1, UPP1, UQCR10, UQCRB, UQCRC2, UQCRFS1, UROS, USP15, USP3, USP34, USP4, USP48, USP8, UTRN, UXT, VAMP5, VAMP8, VAPA, VASH1, VASP, VAV1, VCAN, VCP, VDAC1, VDAC2, VEGFA, VIM, VMO1, VMP1, VNN2, VOPP1, VPS28, VPS29, VPS35, VPS53, VSIR, VSTM1, WARS1, WASF2, WASHC2C, WASHC4, WDFY2, WDR1, WDR11, WDR26, WDR74, WDR83OS, WSB1, XAF1, XBP1, XIAP, XRN2, YBX1, YBX3, YIPF4, YME1L1, YPEL3, YPEL5, YTHDC1, YTHDF2, YWHAB, YWHAZ, YY1, ZBED11, ZBTB1, ZBTB10, ZBTB43, ZBTB7A, ZC3H15, ZC3HAV1, ZDHHC20, ZDHHC7, ZEB2, ZFAND2A, ZFAND5, ZFC3H1, ZFHX3, ZFP36, ZFP36L1, ZFP36L2, ZFYVE16, ZKSCAN1, ZMAT2, ZNF106, ZNF207, ZNF217, ZNF331, ZNF385A, ZNF394, ZNF467, ZNF524, ZNF622, ZNF644, ZNF703, ZNFX1, ZYX
Column: mmc2.xlsx-Nonclassical_Mo-_cluster_II-Unnamed_0

Genes (527): ABI3, ABRACL, ACSL1, ACSL3, ACTN1, ADA, ADAM17, AGFG1, AHNAK, AHR, AHSA1, AIF1, ALDH2, ANKRD13D, ANKRD28, ANPEP, ANXA1, AP1G1, APBB1IP, APLP2, APOBEC3A, APOBEC3G, APOL3, AQP9, AREG, ARF6, ARHGAP26, ARHGDIA, ARL6IP5, ARMH1, ARRB1, ARRDC3, ARRDC4, ASGR2, ASPH, ATF4, ATG2A, ATG3, ATM, ATP13A3, ATP1B3, ATP2B1, ATP5F1E, ATP6V0A1, ATP6V0B, B2M, B3GNT5, BACH1, BATF3, BCAS2, BHLHE40, BID, BIRC3, BNIP2, BST1, BTK, BZW1, C12orf57, C1orf162, CACYBP, CALHM6, CALM2, CALR, CAMK1, CAPG, CARD16, CARD19, CAST, CBX6, CCDC12, CCDC69, CCDC71L, CCL3, CCM2, CCND3, CCR1, CCT5, CD14, CD300A, CD36, CD44, CD47, CD48, CD63, CD79B, CD81, CD93, CD99, CDA, CDC42EP3, CDH23, CDK2AP2, CDKN1B, CDKN1C, CEBPB, CES1, CFD, CHCHD10, CHD4, CHMP4B, CHMP5, CHP1, CHST2, CIITA, CITED4, CKAP4, CKB, CKS1B, CLEC2B, CNIH4, CNTRL, COA3, CORO1A, CORO1B, COTL1, COXFA4, CPD, CPEB4, CPVL, CREBRF, CSF1R, CSF3R, CSK, CSRNP1, CST3, CSTA, CSTB, CTNNB1, CTSC, CTSD, CTSL, CWC25, CX3CR1, CXCR4, CXXC5, CYCS, CYFIP2, CYP1B1, CYTIP, DAZAP2, DCP1A, DDX18, DNAJA1, DNTTIP2, DOK2, DOT1L, DRAP1, DSE, DUSP1, DUSP6, DYNLL1, EAF1, EAF2, EGR1, EGR3, EHD1, EHD4, EIF4A2, EIF5B, ELF1, EMB, EMP1, EREG, ERICH1, ETF1, ETS2, EVL, F13A1, FAM110A, FBXL5, FCER1G, FCGR3A, FGD2, FGL2, FMNL1, FOS, FOSL1, FOSL2, FOXO3, FPR1, FRAT2, G0S2, GADD45B, GAPDH, GAS7, GBP1, GBP4, GBP5, GGA1, GIMAP1, GIMAP4, GIMAP7, GLIPR2, GLRX, GNA13, GPAT3, GPBAR1, GPCPD1, GPR155, GPR183, GRN, HAGH, HAPSTR1, HBEGF, HCK, HEBP2, HERPUD1, HES4, HIF1A, HLA-A, HLA-DPA1, HLA-DPB1, HLA-DQA1, HLA-DQB1, HLA-DRB1, HLA-DRB5, HMGA1, HMOX1, HNRNPF, HP, HSP90AA1, HSP90AB1, HSPA8, HSPB1, HSPD1, HSPE1, HSPH1, ICAM2, ICAM4, ID1, ID2, IER2, IER3, IER5, IFI16, IFI30, IFIT2, IFIT3, IFITM1, IFITM2, IFITM3, IFNGR2, IFRD1, IKZF1, IL1RAP, IMP3, IRF1, IRF2, IRF2BP2, ISG15, ITGA4, ITGA5, ITGAL, ITGAM, ITGB1, ITPRIP, JARID2, JMJD1C, JPT1, JUN, JUNB, JUP, KDM6B, KLF10, KLF2, LAPTM5, LENG8, LEPROTL1, LFNG, LILRA1, LILRB1, LILRB2, LIMD2, LIPA, LMNA, LMO2, LRRC25, LST1, LTB, LY6E, LYL1, LYN, LYSMD2, LYST, LYZ, MAFB, MAP2K3, MAP3K8, MAPK6, MAPKAPK2, MARCKS, MBOAT7, MCL1, MEF2C, METTL9, MGST1, MIDN, MIF, MIS18BP1, MPHOSPH8, MRPL18, MRPL51, MS4A4A, MS4A6A, MS4A7, MT-ND1, MT-ND2, MT2A, MTSS1, MYADM, MYL12A, MYL12B, MYO9B, NAAA, NAB2, NAGK, NAMPT, NAP1L1, NDUFA12, NDUFS2, NDUFV2, NECAP2, NEU1, NEURL1, NFIL3, NFKBIZ, NKG7, NLRP3, NMD3, NOP56, NR4A1, NRIP1, NRIP3, NRROS, NUB1, OAS1, OSTF1, P2RY13, PABPC1, PAG1, PCBP2, PDCD10, PER1, PER2, PFN1, PGD, PHLDA1, PI4K2A, PIK3IP1, PILRA, PIM3, PKM, PKN1, PLAAT4, PLAC8, PLAUR, PLD3, PLEK, PLEKHO2, PLIN2, PLK3, PLP2, PMAIP1, PNP, PNPLA8, POLR2A, POU2F2, PPDPF, PPIA, PPIF, PPM1N, PRDX1, PRNP, PSMA4, PSMB8, PSMB9, PSME2, PTCH2, PTGER2, PTGER4, PTGES3, PTPN6, PTPN7, PTPRE, PTX3, PYCARD, QPCT, QSOX1, RAB10, RAB1A, RAB31, RAB8A, RABGAP1L, RAP1B, RAP2B, RBBP6, RBX1, RETN, RFLNB, RFX2, RGCC, RGS18, RGS19, RGS2, RHOB, RHOC, RHOU, RIN3, RIOK3, RIPOR2, RNASET2, RNF13, RNH1, RPLP0, RPLP1, RPS19, RPS27L, RRAS, RSBN1L, RSRP1, RUNX1, S100A8, S100A9, SAMD4B, SAMD9L, SARAF, SAT1, SAT2, SCIMP, SEC14L1, SERPINB1, SERTAD1, SERTAD2, SFPQ, SGK1, SIDT2, SIGLEC10, SIRPA, SLA, SLAMF7, SLC11A1, SLC15A3, SLC25A37, SLC2A3, SLC2A6, SLC31A2, SLFN5, SNX18, SOCS3, SOD1, SOD2, SP110, SPAG9, SPN, SPRY2, SQLE, SREK1, SRGN, SRSF7, STX7, SUCLG1, SYNGR2, SYTL1, TAGLN, TALDO1, TBC1D10C, TCF7L2, TESC, THBD, THBS1, TIMP1, TIPE2, TKT, TLE3, TLR2, TM9SF3, TMC6, TMED5, TMEM107, TMEM170B, TMEM176A, TMEM176B, TMEM50A, TMSB4X, TNFRSF12A, TNFRSF1B, TNFSF10, TNNT1, TPM4, TRAF3IP3, TREM1, TRIB1, TRMT6, TSC22D3, TSNAX, TSPAN14, TSPO, TSTD1, TUBA1B, TUBA1C, TUBB6, TXNIP, UBALD2, UBE2D1, UNC119, UPP1, USP12, UTRN, VAMP5, VAPA, VCAN, VIM, VMO1, VMP1, VPS29, VPS35, WARS1, WDR74, WSB1, YBX1, YWHAH, ZBTB43, ZBTB7A, ZFAND5, ZNF385A, ZNF703, ZNF706
Column: mmc2.xlsx-Classical_Mo_-_cluster_III-Unnamed_0

Paper: PMC8233196 (part 2 of 5)
